Gene lists read by software from the paper's tables and supplementary files (Rummagene). Names were converted to human gene symbols, whatever the organism studied; row order is not kept.

Genes (108): IL2, EEF1A1, SDC4, CD4, PKP3, STAT4, IFNG, CNOT2, RBPJ, HNF1A, PDCD1, CD3G, TLR5, TFRC, GZMA, GZMB, TNFRSF1B, MAPK9, CCR4, LY6E, CD3E, SATB1, IRF4, JAK3, RRM2, SMPDL3A, CD44, IL9, IL4, IL5, MYO18A, BCL2, RARG, TLR8, DAPP1, PHGDH, IL10, SERPINI1, YY1, RORA, FKBP4, ICOS, EGR1, GATA3, THY1, RAMP2, TLR7, CD96, GM2A, LTA, ITGB2, CDC25B, CD8A, FKBP5, VAV2, CD8B, S100A10, LGALS1, GMNN, TGFB1, CCR2, TXN, LEF1, ATP1B1, CD40LG, JUN, CD69, MCM5, NAPB, TLR4, CD7, CCR5, CD3D, PIM2, TXK, TNFRSF1A, STAM, CYP11A1, MS4A1, TGFBR1, TGFBR3, DGKA, CD247, CD38, PDE3B, CXCR3, KAT2B, ITGB1, FYN, CST7, TOP2A, SMAD7, DUSP1, CCR8, TIAM1, SELL, SOCS1, PSMA4, CD5L, PTPRC, FASLG, H2AC4, PENK, CD28, CD5, RABAC1, IL7R, CD40
Column: gb-2006-7-7-r54-S3.xls-Suppl_Table_3-GeneSymbol
Caption: 1; an Excel spreadsheet containing a list of genes that were likewise affected by Foxp**3**  Additional File 3  Click here for file

Genes (296): PDCD1, JAK3, IL5, RBPJ, CD69, LY6E, SLAMF1, RORA, DLG5, CCR10, H1-2, HNF1A, HLA-DPB1, RAMP3, IL20RA, SOCS1, CCR8, SGK1, TBX2, IGFBP4, APOE, PSMA4, CD3G, SATB1, CDC25B, CD44, STAM, YBX3, TIAM1, CANX, TXK, S100A10, HLA-DRA, PKP3, KSR1, ITGB1, CTDNEP1, RAMP2, PTPN13, RGS16, ARHGDIB, HLA-DRB4, HLA-DMA, UBD, ATP1B1, NEK2, RNF7, SEPTIN2, CCRL2, CD247, SHMT2, F5, CDH6, ARF1, TCF7, CCR4, IL1RN, CD38, SERPINI1, MYBL1, TEF, MYC, IL1R2, STAT4, NOSIP, IL9, ZNF460, IL21, CCL3, FKBP4, GUK1, PITPNC1, ANXA2, IL2RA, BAX, RBMS1, GZMA, AHR, CYP11A1, ICAM1, ICOS, LILRA1, BUB1, LGR4, PRPF8, KLRC4, TNFRSF1B, CCR7, SLC25A3, HPGD, BHLHE40, TARDBP, DUSP1, SMARCA2, IFNG, GM2A, ASCL3, ENC1, RBPJL, PIM1, AIF1, NFKBIA, XBP1, HNRNPM, S100A4, TLR7, TGFB1, CTSS, C7, STAT6, IFNGR2, LEF1, YBX1, PDPK1, FYN, CAPG, INSM1, SLC22A5, BCL2, SH3BGRL, MAPK9, SMNDC1, RPLP2, CD83, CTLA4, HSPA1B, NCKAP1, ATP8A2, GMNN, OAZ1, ECM1, ARHGEF12, SMPDL3A, SELL, TNFSF11, VCAM1, MAN1C1, RAF1, PTTG1, PIM2, TLR5, NRP1, H2AZ1, PARK7, ARHGDIA, IL4, ZPR1, TNFRSF25, SOCS2, KAT7, CD7, CCR2, CD40LG, HSPA1A, LTB4R, GNRH1, PHGDH, CDKN1B, HLA-DRB1, HLA-DQB1, PMAIP1, TECTA, FAS, LCK, LST1, SMC4, ZNF174, PECAM1, IRF4, HERC5, IL10, ATP6V0B, ATM, IL36R, CCL5, RUNX2, LGALS3, CD3D, EIF4G2, IL7R, CST7, PDLIM4, ITGB2, TLR8, PPP1R8, HNRNPD, EPHX1, CDK6, FHIT, CD40, EGR1, STARD7, FASLG, ITGB5, ID2, LAIR2, TNFRSF1A, TLR4, GBP2, NCF4, CNPPD1, LTA, SWAP70, CD5L, PTPRC, MCM5, CD8A, CTSZ, STOM, TAF10, TGFBR1, SRSF9, CD3E, CD5, CD96, SLC25A4, RASA3, DGKA, BMP3, TNFRSF9, PDE8A, RRM2, CXCR3, TFRC, LRRN3, FKBP5, TNFRSF4, NELL2, PDE3B, KLRG1, H2AC4, CALCRL, LAMB3, CAST, GZMK, ZBTB18, RAB25, RHOA, UBE2D1, GPR25, RARG, CD8B, BIRC3, KARS1, KHDRBS1, LAG3, YY1, IL2RB, CCR5, RABAC1, RNPS1, ENTPD1, SDC4, PENK, IGLL1, GDI2, HLA-DPA1, BMP2, CFL1, EGR2, EZR, SLC12A2, CD81, GATA3, FOXP3, TRAF1, CCND3, NINJ2, HACD1, ITGAE, TGFBR3, ICA1, IL2, CCL4, TOP2A, CD28, ZFP37, CALCR, ERBB2, CDH13, RXRA, BAG1, TRIB1, VAV2, LGALS1, IGF2R, THY1, JUN, C1D, RIN3, JCHAIN, ACTN1, MYO18A, KAT2B, CDK4, GZMB
Column: gb-2006-7-7-r54-S4.XLS-Suppl_Table_4-Gene_Symbol
Caption: paper: An Excel spreadsheet containing lists of differentially expressed genes in murine and human CD**4**  Additional File 4  Click here for file

Genes (80): JCHAIN, CTLA4, TNFRSF4, TMOD3, BHLHE40, CCR10, HLA-DRB4, CAST, SOCS2, TP53INP1, SAT1, CISH, LGALS3, ICA1, TIAM1, PTTG1, H2AZ1, YBX3, NCF4, HPGD, ICAM1, HLA-DPA1, NRP1, HLA-DRA, ANXA2, EZR, IL2RB, ITGAE, GBP2, CD81, IGF2R, FABP5, HLA-DPB1, SMC4, NFKBIA, GBP4, HACD1, HLA-DQB1, ENTPD1, CD83, TNFRSF18, FOXP3, NIBAN1, TNFRSF9, SLAMF1, EPHX1, EPSTI1, NINJ2, GBP5, HLA-DRB5, CALM2, TRAF1, CAPG, TNFRSF25, HS3ST3B1, SWAP70, RGS1, PIM1, TRIB1, DUSP16, MYBL1, CCRL2, CTSD, SHMT2, PMAIP1, LAIR2, KLRG1, SLC22A5, RGS16, BIRC3, F5, CDH13, FAS, GPR83, HSP90AA1, SH3BGRL, HLA-DMA, PALM2AKAP2, IL2RA, ECM1
Column: gb-2006-7-7-r54-S1.xls-up-regulated-Unnamed_1
Caption: CD4+CD25+ T cells versus CD4+CD25- T cells obtained from whole-genome Affymetrix GeneChips (Additional file **1**)  Additional File 1  Click here for file

Genes (30): CCR7, SGK1, SEMA4A, NELL2, ZBTB18, MAN1C1, RBMS1, PDLIM4, XBP1, SLC40A1, GZMK, ACTN1, ID2, IGFBP4, H1-2, CCL5, NOSIP, STOM, AIF1, FHIT, LRRN3, ENC1, HSPA1B, GPR160, TCF7, MMP28, RAMP3, PITPNC1, RNF7, ATM
Column: gb-2006-7-7-r54-S1.xls-down-regulated-Unnamed_1
Caption: CD4+CD25+ T cells versus CD4+CD25- T cells obtained from whole-genome Affymetrix GeneChips (Additional file **1**)  Additional File 1  Click here for file

Genes (44): ARHGEF12, GPR25, ZFP37, UBE2D1, ATP8A2, CALCRL, TBX2, IGLL1, TEF, LST1, IL20RA, CDH13, C7, UBD, GNRH1, IL36R, NEK2, RAF1, ZNF174, LAMB3, PDPK1, LTB4R, KSR1, RAB25, BMP3, PDE8A, SMARCA2, DLG5, NCKAP1, LILRA1, BUB1, TECTA, CALCR, RIN3, CDH6, AHR, BMP2, ZNF460, IL1RN, RBPJL, ASCL3, LGR4, KLRC4, INSM1
Column: gb-2006-7-7-r54-S2.xls-Suppl_Table_2-GeneSymbol
Caption: paper: An Excel spreadsheet containing lists of differentially expressed genes in murine and human CD4+CD**2**  Additional File 2  Click here for file

Genes (53): GZMK, NELL2, HERC5, MYO18A, NINJ2, XBP1, TP53INP1, ITGB2, STAT4, EPSTI1, CCR10, LGALS1, HLA-DRB3, SLAMF1, HLA-DRB1, DGKA, GATA3, TRIB1, TCF7, PALM2AKAP2, SATB1, NOSIP, PIM1, BHLHE40, FOXP3, S100A4, PTTG1, IFITM1, PITPNC1, CD40LG, CD81, RBMS1, S100A10, TNFRSF10B, IL7R, GBP2, ISG15, GZMA, SDC4, FHIT, CCL5, ACTN1, IL2RB, MYC, STAT6, HLA-DMA, PECAM1, GBP5, IL36R, CNOT2, TFRC, CCR5, ID2
Column: gb-2006-7-7-r54.nxml--Gene_symbol
Caption: PCR kit from Stratagene (La Jolla, CA, USA) and specific primers optimized to amplify 90-2**3**  Primer sequences used in real-time RT-PCRFOXP3CTLA4CCR7RPS9TNFRSF1BTRAF1LGALS3

Genes (7): RPS9, TNFRSF1B, CTLA4, CCR7, TRAF1, LGALS3, FOXP3
Column: gb-2006-7-7-r54.nxml--Gene
Caption: PCR kit from Stratagene (La Jolla, CA, USA) and specific primers optimized to amplify 90-2**3**  Primer sequences used in real-time RT-PCRFOXP3CTLA4CCR7RPS9TNFRSF1BTRAF1LGALS3

Paper: PMC1779567
